Paper: PMC10208947
Gene lists read by software from the paper's tables and supplementary files (Rummagene). Names were converted to human gene symbols, whatever the organism studied; row order is not kept.

Column: main.nxml--Gene
Caption: as cancer-type specific. MiR-372 induced both functionalities by targeting various genes, as detailed in **Table 1**  Target Genes of miRNA-372 Responsible for Its Tumor Suppressive/Oncogenic Action in Different CancersRUVBL2–MTORCA12FGF9TP53BAXBCL2CDK2CCNA1PRKACBATAD2MCL-1E2F1CUL4BFXYDLATS2RhoCTP65Sequestosome 1DKK1IGF2BP1
Genes (16): BAX, FGF9, RUVBL2, CA12, IGF2BP1, ATAD2, LATS2, BCL2, CCNA1, DKK1, PRKACB, MTOR, CUL4B, TP53, E2F1, CDK2
